Paper: PMC11401060
Source: Rummagene, which extracts columns of genes from supplementary tables. Genes are given as human symbols even where the study used another organism, and not in the table's order.

Column: PRO-33-e5147-s001.pdf-3-Unnamed_0
Genes (5): VCP, NOS3, MT-ND2, MT-ND1, TF

Column: PRO-33-e5147-s001.pdf-5-Gene; PRO-33-e5147-s001.pdf-9-Gene
Genes (15): MT-ND1, PRNP, CLU, PLAU, MAPT, ABCA7, CSF1R, PSEN1, MT-ND2, A2M, NOS3, PCDH11X, ADAM10, APP, APOE

Column: PRO-33-e5147-s001.pdf-7-Gene; PRO-33-e5147-s001.pdf-11-Gene
Genes (11): PSEN1, PSEN2, MAPT, APOE, PRNP, TREM2, ADAM10, APP, VCP, CSF1R, TF
